Paper: PMC10956367
Source: Rummagene, which extracts columns of genes from supplementary tables. Genes are given as human symbols even where the study used another organism, and not in the table's order.

Column: 12957_2024_Article_3359.nxml-Table_2-IHC_score
Genes (10): ABCC1, ABCG2, BCL2, CXCL1, CXCL2, DUSP1, ERCC1, IL6, NFKBIZ, TP53
